Paper: PMC5940870
Gene lists read by software from the paper's tables and supplementary files (Rummagene). Names were converted to human gene symbols, whatever the organism studied; row order is not kept.

Column: 41467_2018_4134_MOESM4_ESM.xlsx-AllResponsive-Unnamed_7
Caption: differences between HPs derived from HE:DLL4+ and HE:DLL4− cells, we performed RNA-seq analysis of CD235a/CD4**1**  Supplementary Data 1
Genes (448): SLC40A1, CLEC7A, IKZF2, ALPK3, FPR2, BMP2K, GNG2, SMARCC2, IL17RA, FNDC3B, PROB1, MS4A6A, SLCO2B1, ABCC9, SMAD6, PTMS, VDR, MDFI, SHISA5, NEK2, GATA2, NRP1, CTSS, CHSY1, DAB2, SCIN, HERC5, COMT, PLAC8, OSMR, BACE2, CDKN2A, PRAM1, BEX1, ISG15, GUCY1A1, CLEC5A, BPI, HSPB1, ZNF471, S100A9, DBN1, IL10RB, RASSF4, CST7, IFIH1, PALM, SCD5, LMNA, NRP2, GP6, PLEKHO1, IL33R, DYSF, ABCB6, TNFRSF10B, TARP, TK2, SETD7, ASTN2, KCNE5, TGFBI, FKBP10, UBXN7, TMEM121B, HELZ2, ASS1, CCR1, PHF20, PIK3AP1, DEPTOR, MED12, LAP3, MEX3B, CYRIA, ELOVL3, HLA-B, VCAN, MRC1, ENPP2, HEG1, STEAP3, CCDC85C, TNRC18, PRTN3, PPARG, THBS1, PTPRJ, LGALS12, PLSCR1, INF2, DOCK10, MSRB1, GP1BB, IFIT1, RBFOX2, LYST, ROBO1, DAB2IP, MKNK1, PAPSS1, MMP9, ALAS1, RGL1, H3-3A, PSAT1, SPOCK2, NID1, PTCD1, CYBB, FPR1, CD180, EPC2, LY86, CX3CR1, SEMA4A, BEND4, TRIM22, SLC18A2, TOP1MT, FAM107B, MS4A3, CYTL1, PCSK6, TESPA1, KSR1, COL4A2, TIMP3, F2RL1, SSBP3, SCLY, NIPSNAP1, PDGFRB, PLCB3, SP100, EPX, CD163, DNAJC6, PAG1, SPTBN1, BEX4, IFITM1, GPR85, GFI1B, THEMIS2, SOX4, IFI6, ATP6V1C1, CNOT12, RBM47, ARHGEF7, A2M, TMEM40, HDC, IL1RN, F2RL2, AHDC1, CPAP, ALDH1A1, LSP1, TSPOAP1, IFITM3, ANXA1, RSPO4, OGFRL1, POLR2A, RAB20, RAI1, RNF144A, ZMYND8, ICAM1, BCOR, FRMD4B, EPS8, MT1E, ADAM9, CTTNBP2, NIBAN2, PARP12, NFATC4, KDM6B, DENND3, PXN, MYO1C, SIPA1L2, CA2, RPP25, EVI2A, PDE4D, GYPE, XYLT1, ADCYAP1, SELENON, MYH10, CAVIN2, TIMD4, EVI2B, TFDP2, CD82, STAT1, TAP2, CXCR4, LTBP1, SNN, PRR12, ULK1, CPEB4, FNTB, PYGL, EPM2AIP1, PRSS57, TIE1, NCOR2, SAT1, KLF6, APOL6, STN1, KCNH2, TXNIP, ITGA2B, CXXC5, ATP2A3, FBXO6, FUT4, MEX3A, ZMIZ1, CGGBP1, HOXB8, GAS7, SLC16A3, PBX1, SLC25A29, GCA, RAB27B, COL6A2, HS3ST1, HSH2D, SHISA9, ODF2L, PGAP4, L2HGDH, FCGR1A, TAP1, NKG7, TMEM212, ARHGAP18, RNF149, PCDH9, NUMA1, CNN3, ADAP2, BMPR1A, CCPG1, MT2A, C1QC, MNDA, RUNX1T1, LHFPL2, TPM2, OLFM2, CEBPB, LMO2, OAS3, COL18A1, MPO, NME1-NME2, SIGLEC10, IQGAP2, FREM1, RBPMS2, LYZ, PARP9, CD200, DOK2, KCTD12, CD68, FSCN1, PRG2, INPPL1, LGALS1, CALR, ZNG1E, GPR34, GATA1, CMTM4, NDRG1, SRGN, RAB44, OAS1, ITM2C, CFH, WRN, COL4A5, ARID5B, CD86, BMP2, RIGI, HLA-C, PSMB8, RNASE2, GPHRB, PTPRO, FGD5, PLEK, NPR3, ASGR2, WFS1, HPGDS, SCARF1, IFI35, SQOR, CASP1, TRIM21, FAM156A, RTKN, PARP14, F2R, FLVCR2, SPP1, ISYNA1, TENT5A, NCF4, P2RY8, PRRC2B, P3H2, LDLRAD3, GDF3, CDC42BPG, TTYH3, PLXNC1, NAGPA, CEBPA, DCHS1, PARP11, MAF, RASL10B, GRINA, KLHL23, TEK, CCR2, CPPED1, CD1C, MAP1A, CBX5, SEMA3G, DTX3L, CCL2, SAMHD1, MAB21L3, TSPO, ACE, TNFRSF1B, PLCG1, EHD2, APBA2, ELN, CD7, LIAS, SP110, IFI27, GALNT4, HGF, LAT, FOS, TMEM64, GCSAML, TLR4, TREM2, DCAKD, CD36, TCOF1, SLC25A28, UBA7, JCHAIN, ACAP1, CDKN1A, CLC, GALNT14, F13A1, CAVIN1, SLC27A2, CD4, DAPP1, IGFBP5, PDLIM1, CLIP2, MED15, EPSTI1, ERG, DSP, PLVAP, VAV3, SIGLEC1, SAMSN1, GIPC3, SULT1A1, RAB2B, SRC, LMO4, SC5D, CKB, ALOX15, GLIPR2, ABCC4, DPP4, RAB4B, COL2A1, USP18, STAT5A, EIF2AK2, UGT8, MECOM, LST1, SDC4, IL6R, MTSS1, MRC2, H1-2, CD14, LY96, FNBP1, ERCC5, SIGLEC9, NIPA1, ZNF93, EMP1, ZDBF2, SYTL4, CAMSAP2, IFI30, ZNF512, IGLL1, DHTKD1, ALDH2, MX1, RESF1, BRI3, AADAT, S100A8, HERC6, PLXDC2, TYMP, ANXA2, RHOU, BCORL1, OBSCN, C3AR1, AGR2
